Paper: PMC13752304
Source: Rummagene, which extracts columns of genes from supplementary tables. Genes are given as human symbols even where the study used another organism, and not in the table's order.

Column: 41420_2026_3287_MOESM1_ESM.docx-0-Antibody; 41420_2026_3287_MOESM1_ESM.docx-7-Gene; 41420_2026_3287_MOESM1_ESM.docx-8-Risk_factors
Genes (6): FBXO22 AKR1C2 ARHGAP26 KRT78 GSS ATP6AP2

Column: 41420_2026_3287_MOESM1_ESM.docx-2-Gene
Genes (37): ENTPD2 GPLD1 LOX SPINT2 ELFN2 LOXL2 ADAMTS1 WNT6 TLL1 FBN1 GAPDH ADAMTSL4 SERPING1 COL7A1 PDGFB ETS1 EFEMP2 CCN2 AKR1C2 SCX TGFBI COL5A1 CCN3 CCN5 OLFML2A MGP CCDC80 PHOSPHO1 LOXL4 FN1 ITGB2 VIT LTBP2 H4C13 APOE SPOCK2 NAV2

Column: 41420_2026_3287_MOESM1_ESM.docx-4-Antibody
Genes (7): PIP GCLM KRT9 KRT2 SOD1 NQO1 ALDH3A1

Column: 41420_2026_3287_MOESM14_ESM.xlsx-IP-MS-gene
Genes (1576): EIF3K CD44 TUT4 SUCLG1 ABR SPRYD3 SGPL1 ACAA2 CRTC3 SF3B6 SRPK2 PRPF40A DHX36 SNRPB2 PPP2R1A P3H1 AKR1C2 SH3RF2 RAI1 CCDC86 MRPS26 RBM27 PHRF1 H2AZ2 SERPINB6 NTPCR RBMX NADK2 EEF1D SLC16A3 SRSF8 HELLS TCOF1 MRPL39 GIGYF2 PFDN6 SYNJ1 DHCR7 MYL12A IDH2 GLYR1 CLTC AIP RPL32 MOV10 GTPBP4 LARS1 NUCLEOLIN C8orf33 CTPS1 NUFIP2 GBA1 KRT6A USP39 SCGB1D2 EIF3B ODAD3 DAD1 DDX56 AP2S1 PGK1 FLNB HMOX1 CDK11B CHTOP TOR4A HSPA8 DROSHA EHD1 PABPC1 GNA13 RAB10 CYSRT1 HNRNPL HSPA5 SMC1A CD109 CST3 RBM7 ILK CKB FOCAD GSTP1 HNRNPLL HGS PPP1CB DYNC1H1 PDCD2L ILF2 MPHOSPH8 FLOT1 TRAF3 RPS13 PCK2 TMOD1 RPS12 ALDOA CMC1 YBX3 NQO1 RPS29 DNAJC8 RPL30 RPL11 CLTCL1 FUBP3 ZC3H7A ACO1 CTSC ITGB4 ARHGEF2 SNTB2 PDLIM1 PAIP1 MPG EIF2S2 MRPL37 RBP4 ZC2HC1A STEEP1 CIMAP1B SF1 TUBA1A RPS8 YY1 KRT81 SF3A2 SRRM1 POLR1C RAVER1 CAAP1 RAB6A ATP5PD TOP2B SELENBP1 APEX1 PPHLN1 MSN RPS18 CTNNA1 TRIM21 LOXL2 PRPF6 CTU1 RPS7 AIMP2 NME1-NME2 TRIM7 NUMBL ALKBH5 GEMIN4 CYB5R3 ACLY FRG1 PHGDH MDH1 TNFAIP1 CBARP CFL1 NPEPPS IDH1 RAD51AP2 KLF4 TNFAIP2 DDOST DCAF7 DGCR8 RAN PNPLA6 CRYBB1 AFG2B PSAPL1 CFAP20 LY6D SMAP2 UHRF1 AZU1 C1orf226 KRTAP13-2 ZNF747 RBM14 RACGAP1 HNRNPUL2 SCGB2A1 KLHL12 HERC2 DDX23 CPS1 CPSF4 SCGB1D1 RPL12 C11orf98 KARS1 TRPM6 DSTN CDKN2AIP SCO2 PSMD11 RCN1 IGF2BP2 MAP4 RPL18 HEY1 PRC1 CXCR4 ZNF618 DDX54 NCBP3 S100A10 MYH14 SEC23B ZNF778 SRP14 KSR1 NFXL1 YTHDF2 PYM1 MARF1 MYDGF ZNF318 SFXN3 TNIP1 RPS9 LENG9 KRT34 SYNCRIP SRSF3 PRDX4 MRPS11 CNBP SHB KRT10 DPM1 LPCAT1 GPATCH4 NUMB RICTOR CPSF1 PSMA1 GNB4 SRSF1 SLC3A2 GNS KIF1C EBNA1BP2 CST1 PPL RFC1 PTPN13 TERF2 NDUFB4 PCBP1 RPS27L AP2M1 RBM10 PSMC4 TRA2A DHX37 DNAJC21 CISD3 SP2 CSNK1A1 SERBP1 PABPC4L LSM6 CCT6B KRT79 HSP90AA1 FUCA1 COXFA4 P4HA2 MAP7D1 FHL1 MT-CO2 HSD17B12 PRTN3 SNX12 S100A7A ITPR3 KRT33B SVIL HAX1 CCAR1 FMR1 PDCD5 SLPI PPP1CA HELZ2 EEF1B2 SF3B2 LSM14B R3HDM1 TIMM50 SOD1 PSMC6 CEP72 RPL26L1 ENO1 PSMB6 YLPM1 AP2A1 NDUFB10 FBXO11 RPL29 KRT32 EMD SFN MAP2 PDIA4 PEBP1 ANXA5 MRPS7 SYDE1 EDF1 TENT4A TMEM43 CRIP2 NAP1L4 PAICS SLC25A24 CAPN15 TOR1AIP1 RPS6KA3 SON EEF2 RPLP2 SERPINB8 THOC6 PLRG1 KRTAP2-1 ASPH DPP7 FXR1 CTNND1 KRT8 RPL10 TOP1 MTDH FIP1L1 CAND1 SECISBP2 SERPINA1 FGF2 KIFC1 LSM11 WDR5 ARF5 OPRPN PITX1 ANXA2 RALA RRAS2 ACADM ACSL3 SDR9C7 IGF2R MRPL16 TRIM8 UPF1 ABCF2 KRTAP13-4 LMNB1 SPATS2L NACA ZNF207 RPS17 RPN1 RPS15 RAB34 RBM25 DDX1 RPL4 ADAR RPL24 EIF3L EXD2 CRIP1 MTO1 RPL37A CD59 SERPINA12 CRYBB2 KIF1B KRT2 LBR PDHA1 FAM120B NUDC PDE3A UQCRC2 SNRPF PPP1R10 TRUB2 IDE DNAJA1 CP CPSF3 AARS1 CYCS RPL36AL PARK7 SERPINB5 ALYREF DDX27 RPL17 EPPK1 PKP4 RPL28 MBNL1 DHCR24 SSBP1 RCN2 PABPC4 TMCO1 FAF2 KRT14 NAT10 DTYMK SLX9 ELAVL1 TPM1 RARS1 TIMM13 CD2BP2 IARS1 PFKL MRM3 PTMA CACNA2D1 MYBBP1A RPSA DPYSL2 TRIM4 PUF60 THSD4 HNRNPK SFXN1 EIF4G2 RAC1 PLEKHA7 YTHDC1 NOP56 TGFB1I1 ARL6IP4 SNX9 EIF4G3 FADS2 MTHFD1 PRPF38B CDK1 GART SMAP1 GNAI1 MYH10 MSH2 TBL3 GNL3 SRSF6 PPP1R3D TLN1 CYTH2 PSMA2 EIF3F POLD1 DRG1 TNS2 DIAPH3 TPM2 SND1 RCL1 MRPS17 LOC100996750 CSTB HMGB2 SRSF2 RPS10 SPINK9 LAMTOR4 LDLR JCHAIN ETNK1 RRBP1 PRKDC LGALSL MAZ TF PLA2G2A MREG MACO1 MKI67 CLTB POLRMT YWHAZ CCDC9B MUS81 PES1 AAK1 COP1 PFKP ACTN1 KRT76 RNPEP EIF2B4 NKRF UNKL PSMD6 HS3ST4 PCDHB15 SUPT16H WFDC12 S100A11 BMP2K RPS27 GTF2B DBR1 SLTM TNRC6B GNAI3 EIF3H GNL3L PDCD6 PTBP1 HNRNPU ZBTB45 CALR SENP1 ITGAV PGLS RDX KRT35 NFIA ZG16B CPA4 C3 CPEB4 PLEKHH3 DST MRPS18A MARK2 ABCE1 STRBP EIF2AK2 RBM26 THOC7 RC3H1 ALDH18A1 SRSF4 TAF15 APOA2 C1orf35 PHB1 DENND1A ARPC5 SH3BGRL KRTAP11-1 DDX18 AP2B1 MRPL45 KRT13 PHF3 HSPD1 MYO1E NAGA TG POR ADARB1 METTL17 PHF6 LRRC47 BPIFA1 KRT31 ARL2 WDR1 NPM1 COX4I1 DDX28 N4BP2L2 BCLAF1 DUSP23 AK4 RPL5 KPNA4 RPS19BP1 REPIN1 UNK LSM14A ARHGAP21 POM121C SAMD11 H2AZ1 IPO7 PRKAA1 ZBED8L HSPA1B NOP9 RPS25 POTEE SPATS2 NTHL1 SSRP1 FLG U2AF2 HSP90B1 RPL35A NOLC1 RPL27A EIF5A2 DR1 PCNT CASP14 IGHMBP2 ASAP1 TIMM21 KLK14 EP300 FAM120C MKRN2 PFN1 BAX ARHGEF1 PLOD2 EPS15 RPL22 S100A16 RECQL4 HSP90AB1 ERP29 ATP5PO PLCD3 PLBD1 CYC1 RBMX2 TCF20 BLVRB DSC1 RPS28 H2BC11 SAV1 QSOX1 ERVK3-1 PKP1 BUD31 SEMA3B TFB2M IGFBP4 STXBP4 SAMHD1 RPL9 POLE4 HIVEP1 NCKAP1 KRT80 TUBA4A SPRR2E CLASP1 RCC2 CCDC120 ZNF581 RPS3 SMG7 SMNDC1 YTHDC2 RPS2 ACP1 ANKZF1 EIF4A3 EIF4H TSLIG3B MSLN RPL7 RPL7A NOP16 RAI14 COPA RPS24 TAF2 KLF13 EIF4E STK3 WDR36 RNASE4 ZCCHC3 ORM1 RPA1 DERL1 HARS1 FARSA DMD XRCC5 ETF1 KRT16 THOC2 KIDINS220 SBSN SSR4 QPCTL ITCH RPL15 KRT24 AHNAK MISP STON2 GGCT SARS1 UBAP2L SLC25A5 MPRIP TTLL12 RBBP7 DHX30 H1-5 SYNPO AMY1A CSRP2 RPL13 FIZ1 HRNR SSB GNAS GAK FAM76B YWHAQ FSTL4 MRPS15 HNRNPF NUP153 SGSH LAMC1 COL5A1 PWP1 HECA ALDH3A2 PHF5A BCL9L AKR1A1 TBCD VSIG8 U2AF1 RO60 RPS26 PIR VPS4A GPI KRT84 SQSTM1 CAPZA2 FLG2 VCAM1 CLINT1 ATP2A2 ANXA6 RBM15B PLEKHA5 TUBB2A DHX15 CLK2 TMEM33 ZNF326 DNAJC13 RBM8A PHB2 GATA2 FKBP10 IDH3B TRMT10C HP CNOT1 SRRT LARP4B SERPINH1 NOTCH3 LCN2 CFH LTF ARPC5L GATD1 NIBAN2 SNU13 HLA-A GFAP DDX41 KRT5 OTX1 RBMS2 CHCHD3 EIF3C CYP4F2 MEX3A VIM SART1 PHAX ATXN10 SSR1 PRKAR2A SBDS YTHDF3 CLTA NR1H2 HSPB1 MATR3 EIF2S1 PIBF1 CST6 XPO1 ALDH2 RC3H2 ZC3H7B PFAS DHX29 ZFP64 PKM EIF6 STX12 LCN1 HNRNPA3 DUT CISD1 SPRR3 CRYAB CSDE1 OTOF SNRPA1 TRAF4 KRR1 SNRPD1 NFX1 NPC2 PKP3 CST4 CRIPT EEF1G UBE2I GCDH LAMB2 RTRAF PPP1R2 PRDM12 IQGAP1 OASL SCAF1 RPTN PALM2AKAP2 THY1 IGL NEXN GNG10 TFAM ATP5MK PDE4D HBB EIF3J CTSV EWSR1 ACTG1 RBBP6 NES FASN HNRNPH3 CDC37 KTN1 GSDMA SMAD2 SDHB PCF11 LAMA5 KRT85 HNRNPA2B1 SRFBP1 CPM FSIP2 DDX60L RSL1D1 ASAH1 TKT RAE1 TRIM14 BASP1 ETFB TRIP13 MRPL21 C4B_2 EIF3D RPL8 FABP5 TPD52L2 TDRD3 EAPP SNRPE S100A7 NCBP1 DMBT1 TCP1 HP1BP3 PSMD4 RUVBL2 OCRL GAPDHS RSL24D1 PLEC EPB41L1 RNF169 DDX3X CDK5RAP2 MYO1B RBM17 PRKD1 DECR1 CDC42 ATP5F1B CLASP2 FHL3 MAP3K20 FDPS FOXC2 CYB5B ALDH7A1 RPL35 MRPS2 H1-2 DSG1 PPP3CA SART3 CCDC9 CS PGAM5 PCM1 FAM120A CAD MRPL54 LARP4 GAPDH ZBTB43 KRT6B FARP1 CCDC59 GNB2 H1-10 LTV1 HEXA TCN1 MRPL33 NCBP2 MRPL1 GULP1 OXCT1 SAMM50 PTBP3 ENKD1 KRT77 CUTA LAMB1 TFRC MRPL44 PGM1 LSM8 DCD SLC25A6 DYNLL1 VAT1 NNT H1-3 USP14 SHFL EIF3I RBM45 SCD BST2 POP7 ELANE RAB18 CNP CCT2 ESYT2 PARP12 MYO1G PGRMC2 MRPL34 PUSL1 U2SURP LUZP1 PRDX1 SUN2 LSM3 UBTF SACK1B RAB7A TNK2 ATXN2L RPA3 DCAF12 MCM7 EIF2A BCL2L2-PABPN1 RPS19 TIMM17B TTLL9 LAMP2 RPL19 HDAC1 MKRN1 UHRF2 UPF2 SEC22B AKR1C3 MPO LLGL1 RAP1A DNAJB4 MBNL2 PRSS21 SPINK5 AGK DTX3L LYZ ALDH3A1 AFG3L2 RPL23A EIF1AY RPS3A GCLM WFDC5 SSR3 NSUN2 PDAP1 LARP1 NCAM2 STOML2 ENO3 MRPL22 SCAF8 ZNF24 SEC16A HLTF CALML3 CIRBP TGFBI UBE2N LARP1B ZNF598 LUC7L EDIL3 KPRP SF3B1 SLC7A5 DNAJB6 SRSF10 KPNA2 PC BAG1 ATP5ME PHKB ARHGAP23 ARHGEF7 MAP7D3 CMSS1 ACTN4 RPS11 ATP6V0A1 DPH1 SERPINB12 PURB LACTB KRT75 GEMIN5 IMPA2 A2M RBM22 RTN4 TFF1 LYPLA1 PSMD1 NDUFA6 PSME3 H1-0 GNG12 LGALS7 TRIM56 DYNLRB2 ZNF66 RPS23 PITHD1 THOC5 LAMTOR1 CTSZ RXRB MRPS27 KDM1A NPLOC4 CHLSN SLC25A3 GFPT1 AKAP8 TMSB4X AIFM1 ZNF688 CLPTM1L PLEKHA6 NFIB RP2 CAPRIN1 DAP3 PSMA7 CAV1 ARF1 CNTRL DEK PSMD8 KRT9 EIF4E2 ZNF385A SAFB2 KDM1B S100A8 DDX5 TBCA PROCR ADSL MRM1 KLK10 MAPRE1 DNAJC9 DSP IQSEC1 RPLP1 CAST SACK1H KRT36 MRPS23 LPL RPS6 ATAD3A CEP170 WDR76 PREX1 ZCCHC2 PSME1 ZNF706 PDIA3 ZRANB2 ARPC4-TTLL3 NDUFS3 NHSL3 API5 SLC25A1 TPI1 MAP1B MRPL30 TRIM29 TOMM20 PTN PACSIN3 KRT82 MRPS28 CCT8 PIK3C2A RECQL DTNA PDLIM7 HADHB KLF10 CCDC106 AGO2 PRPF8 EIF4G1 KGD4 TES NCCRP1 PTPA AGO1 MAP7D2 GAR1 TBL2 NEU2 AKR1C1 IGF2BP1 RPS16 S100A4 POF1B TRIP6 FHL2 ALOX12B ACTA2 PLP2 DUSP11 FLNC PRPF19 MCRIP2 CSTA DNAJB1 CYFIP1 CKAP2L IMP3 RAP2A AVEN CANX SRSF5 TSR1 SEC13 MYL6 PIP5K1A ALDH3B1 MRPL46 MRPS5 GLIPR2 HJURP DNASE1L1 RNASE3 VCP CRYAA SLC25A11 PRNP RPL34 SPTBN1 MRPS9 MCM3 KRTAP4-9 MSI2 STAU2 RPS20 XPR1 KRT7 PPIG SRSF7 FAR2 TUBB4B CTSH SNRPC CCDC47 PDF PSMD10 LONP1 F5 GNL2 PRH1 MRPL14 SUB1 ASPRV1 FAU FUBP1 HSD17B4 MUC5AC SORBS2 JUP HDLBP PRRC2B RTCB BLM PIP ITPR1 RAB3GAP1 UBA52 ELOA LRPPRC SLIRP ACTR2 HIP1R GALNT2 G3BP2 OTUD4 RPL21 UQCRC1 SORD WTAP TTR CEPT1 TARS2 AK2 DYRK1A APOD CBX4 RANBP1 ARSA PAF1 ZNF346 TPM3 FGA PRRC2C ANXA3 PTRH1 SCNM1 SDCBP WDR33 UNC45A KPLCE WDR82 P4HA1 AGRN MRPS18B CD58 TERF2IP STT3B PPP2CA CDADC1 MRPS12 KRT17 CLIC1 HYOU1 RNF111 PUM1 MACROH2A1 ADRM1 GNAZ LACRT EIF2S3 HSPB8 SRPRB QPCT UMPS OXSR1 RBMS1 CHI3L2 PNP TNRC6A THRAP3 HNRNPA0 CYBRD1 ZC3H14 PSMC1 WASHC4 MAL2 FOXRED1 NUDT5 LAMB3 RPL36 IGFBP7 PLAUR THBS1 SACK1A SNRNP40 RFC4 LASP1 RPN2 NDUFS5 BCAP31 DIMT1 SPINK7 LSM12 FLNA DEFA1 PRDX6 UBAP2 IFI16 YWHAH CENATAC IL18 CLPX TMED3 CHERP GSN LRRC59 YTHDF1 DIDO1 G3BP1 PRDX5 FLOT2 RPL10A ISG15 AKR1D1 SNRPB WNK1 BCAS2 TNPO1 DDX31 DDX17 DDB1 KIF23 PTBP2 QKI CST2 LDHB PHLDB2 PUM2 GSTM3 PIGR PSKH1 CHI3L1 RPS5 ELOC PPAT MACIR IFITM3 GPRC5A SCRIB RPS21 POLR2E RBM5 SLC25A4 KLK5 TXN HLA-C SNAP23 EIF3E DKC1 PDZD11 ADD1 ARHGDIA RRAS SYPL1 GM2A DLST ETFA RHEB NONO KCTD10 AFG2A RHOG MRE11 DDX21 H1-1 FKBP11 IL36G DOCK1 GARS1 RPL14 FUS SCAMP3 ZNF630 TNFAIP3 EPRS1 FEN1 PPT1 RPL23 SNRPD2 NMT1 FECH MRPL19 GCN1 YBX1 TSLIG3A KATNA1 DCXR MTA2 UFM1 ATP5F1A TRIM25 STK25 MRPS22 ELP1 GIT1 GNA11 HSPH1 EGLN1 FXR2 PRR4 GTF2I PGAM1 KIF2A MPDZ SH3BGRL3 MIF RBM15 SNRPD3 KNOP1 PURA EIF4ENIF1 SMU1 BZW1 TPM4 ARG1 LEMD2 GNAI2 PRKRA ARF4 PPP1CC CPSF6 AIMP1 RPS14 NCOA5 ATP6V0A2 ASCC2 DNAJA2 RPL3 ZNF143 POLR2H RFC2 S100P SRI AGO3 ATXN2 YWHAB SRM RBFOX1 DDX10 CDK2 SMOC1 ZC3H11A SNRNP200 NR4A3 LDHA RPL26 RPL6 GLRX ERH ABCD1 H3-7 ZNF232 LYPLAL1 RPL38 SET NEGR1 PPIB CDC73 THAP11 MSH6 MICA KHDRBS3 KRT1 PRDX3 ABCD3 HPX TNKS2 PON2 SEC61B KRTAP13-1 HNRNPD DHX9 EIF2B3 EFR3A NXF1 MYH9 IGF2BP3 TARBP2 A2ML1 SIPA1L1 CD55 TMPO GCKR HNRNPM SRP9 COIL XRCC6 SRSF9 RPS4X ARCN1 KRT71 BSG PEG10 S100A14 PRMT1 CRISP3 HNRNPDL RRP1B PRCP YARS1 DSG2 RAB14 TSN HIPK4 MRPS21 EIF3G ZFR SERPINB3 PRPS1 TUFM NELFB KRT19 ZNF574 EEF1A1 ZCCHC10 MRTO4 KRT78 SRP72 HEXB DAZAP1 ISOC1 SPIN1 MFF CTSA CSNK1G1 HMGB3 FYTTD1 PSMA4 PLD1 KANK2 TRANK1 PNPT1

Column: 41420_2026_3287_MOESM14_ESM.xlsx-STRING_database-node1; 41420_2026_3287_MOESM14_ESM.xlsx-STRING_database-node2
Genes (1550): PGLS S100A8 PUF60 MEX3A SARS1 EIF3B USP39 MRPS5 POLE4 GPI KIFC1 THBS1 DHX30 SFXN1 CCDC106 ITPR3 STK3 ADSL CFH GNL2 AIFM1 MRPS18B ATP5PO DECR1 SYNPO WDR36 NCCRP1 GFPT1 HNRNPDL FYTTD1 CLASP1 SCGB1D1 RBM17 MPG SMU1 SERPINA1 DDX41 POLR1C GNB4 CFAP20 LRPPRC IGF2R ATP6V0A1 NUDT5 GNS YBX3 RBP4 PRR4 EIF4E DDX18 TSLIG3B PRKAA1 LARP4B PPIB CAPZA2 DUT TUBB2A PDCD5 RAB10 ADARB1 RC3H2 DBR1 NTPCR CKB STX12 NUMB TRIP13 IGF2BP1 UPF1 RPL28 BZW1 KRT16 FLNA KRT9 CDC73 ELAVL1 STOML2 PPP2R1A MSLN DEK KNOP1 HNRNPF RCN2 ACADM DNASE1L1 EEF1A1 SDR9C7 FECH RBM22 PFAS PKM THRAP3 ALYREF MCRIP2 MRPL39 VSIG8 LSM6 MRPS2 EAPP CTSV SGSH POTEE SNRPF LDLR TF SERPINB12 TRAF4 MACO1 ITGAV GNAI1 CAV1 RPS11 UBA52 DCAF7 FDPS MAP2 KRT6A RFC4 KRT78 TG POLD1 PITX1 PPT1 EPRS1 RCC2 KTN1 HGS ISG15 PRKD1 SF1 NAGA RDX H1-1 RBM10 DDX17 SCD RPL18 EIF4G1 RARS1 A2M GARS1 HSD17B4 SERPINB8 RP2 C1orf35 TCF20 EPPK1 POLRMT ELOC CEP131 FOXRED1 N4BP2L2 MKRN2 FUS MOV10 THOC2 RRP1B TRAF3 SNRPE AKR1C2 ACLY HEXA UBE2N STT3B ASPH CDK5RAP2 EIF4A3 FXR2 SPINK5 ARHGEF1 RPN2 BLVRB ENO1 SEC16A QPCTL FMR1 POP7 MRPS27 KRT76 RPS12 DHCR7 PRPF6 CANX SRSF10 ALDH3B1 PDIA3 RACGAP1 GTPBP4 ARF5 GIT1 TNFAIP2 MRPS23 BUD31 CRYAB HSD17B12 PRPS1 PRNP KRT17 DENND1A LAMB2 IDH2 AKR1D1 FAIM2 MAPRE1 TRIM8 PSMC1 PON2 CLTA MCM7 ACTA2 GFAP AIMP1 RBM7 RPL36 NOP16 CPM MRPL33 PRTN3 HNRNPA3 QSOX1 SPRYD3 MUC5AC IGF2BP2 SNRNP200 PCNT ZNF232 DSP TAF2 RRAS2 SSBP1 SEC61B TIMM17B CST1 TUFM TKT KDM1A SRRT METTL17 SERBP1 CCAR1 SND1 IFI16 SLC25A6 EIF3F RPS8 PHF5A PHGDH SUCLG1 RAN LDHA SNRPA1 DNAJB1 SMG7 FRG1 FLG2 RPS13 OXCT1 PLEKHH3 CTSA AAK1 SEMA3B FHL5 ARG1 RFC1 KRT81 FABP5 NUCLEOLIN DKC1 RPL23 TFRC BCAS2 DDX1 DROSHA FSIP2 SCGB2A1 THOC6 PHF3 PHLDB2 CRTC3 TNRC6A H2AZ1 PSMD4 YTHDC2 MACROH2A1 QKI MYH9 ZNF630 BPIFA1 ACTN1 EIF3C MPHOSPH8 GNA13 H1-0 TTLL9 ADAR ZRANB2 PRDX3 RPL26L1 RNF111 RFC2 KRT85 SAFB2 ABCF2 AP2M1 ETNK1 CTU1 KPNA4 LSM8 PSMA4 GEMIN4 MUS81 LACRT DAD1 SERPINH1 RTN4 ZNF385A SCO2 KLF13 ALDH2 RPL37A DDX27 NXF1 CSTA KDM1B G3BP1 SLC25A24 R3HDM1 GAPDH RPL6 RPL10A BCL9L RBMS2 RPL7 TCP1 COIL RBM8A TRUB2 ZG16B U2SURP SP2 PGAM5 RRAS SRP9 HRNR SLC25A1 PTMA ZNF598 FXR1 WDR33 RAB34 IGHMBP2 SH3BGRL LLGL1 KIF23 CKAP2L RPS5 CLK2 CSNK1G1 LYPLA1 OCRL TCN1 EIF3L EIF2S3 NOP9 EEF1G PES1 SLPI WFDC5 AFG3L2 FHL3 FEN1 HNRNPM PRRC2C ZNF574 DTX3L DOCK1 LSM3 KHDRBS3 ZCCHC2 CTPS1 LGALSL MT-CO2 HSPB1 MAP4 ACO1 KLK5 CEP170 HEXB VCAM1 SNRPB SRFBP1 PHF6 NPLOC4 SF3A2 GCKR TRIM21 EEF1B2 CLPX CBARP S100A7 RPL3 NADK2 RPL24 SACK1H TMCO1 RPL35A RCN1 SFN RBBP6 ATP5ME ALKBH5 PRRC2B RPS27L MTHFD1 HERC2 NMT1 PPHLN1 PFDN6 HPX RAI1 CAND1 RPS25 DHX36 LTV1 SBSN PUM2 SPRR2E TRIM25 FLG SPATS2L RPL30 FOXC2 SRSF2 MAP7D2 UHRF2 LRRC59 GSTP1 ZCCHC3 KRT71 HIVEP1 SIRT7 STRBP QPCT CNBP CRIPT SNRPD2 EIF4G2 LBR ATP5F1B LARP1 HSP90AB1 NEU2 S100A10 SF3B2 PRDX6 HNRNPU LPCAT1 TERF2IP SEC13 LAMC1 KRT19 KRT10 LASP1 SRSF1 CCDC59 RPS3 PABPC4 AGO3 HNRNPUL2 IDE SNX9 POM121C SENP1 RPL35 CEPT1 GIGYF2 PTN FGA RPS14 TSLIG3A MTO1 FARSA EIF4H CS HMGB2 CTSH C11orf98 SRPRB MFF EIF3H AKR1C1 NDUFB10 ENKD1 SF3B1 GNL3 BMP2K CCT8 DHX37 RPL4 MYO1B MSI2 LSM12 TTLL12 PLOD2 MRPL45 ARF4 SCGB1D2 UBE2I KARS1 CFL1 CNP PIR RPL34 NQO1 PROCR RBM15 MTDH SQSTM1 HMOX1 PSMD11 FARP1 OASL FAF2 FLOT2 NUP153 MRPL46 NSUN2 NFIB ZFP64 AVEN DSTN SLIRP TIMM50 PPP1CB FIZ1 NDUFS3 IFITM3 PPP2CA ABCE1 SLC7A5 RBMX2 RBM45 CISD1 GNG12 TMEM43 LOXL2 KATNA1 CD109 PCK2 PSMD1 NDUFS5 OTX1 LARS1 RPS20 NCOA5 CYC1 NR4A3 SNRPB2 ARSA RUVBL2 DST DDX10 TOR1AIP1 DDX3X KCTD10 TFB2M WNK1 MBNL2 LUZP1 SNRPD3 MRPS28 PREX1 KLF10 ZC3H11A SNU13 EIF3D GCLM TRIM4 PPP1R2 MRM3 SH3RF2 DNAJB4 RPS28 OTUD4 KRT80 PRPF38B CPSF6 PLRG1 ARHGDIA EDF1 CDADC1 THAP11 YWHAZ YARS1 RPS24 MRPL19 FAM120A PRKRA DNAJC21 PDZD11 TPM2 KRT14 NUMBL NUDC TNRC6B S100A16 MRPS17 PDF PTPN13 FUBP1 HARS1 AGRN PSMD6 LTF ETFA STAU2 CAST CALML3 DDX5 LCN1 REPIN1 SNRPD1 DYNLRB2 MRPL34 TUBA4A YWHAQ MRPS18A C4B HSP90B1 CYBRD1 NES ENO3 EHD1 ARL2 KPRP GCDH PLEKHA7 HEY1 USP14 LAMA5 GULP1 ABR KRT84 EIF3E SSR3 PRMT1 SLC16A3 SIPA1L1 LSM11 HS3ST4 SLC25A4 FAM120B PSME3 RPS10 APOA2 LYZ DNAJC13 MRPL44 CCDC120 IMP3 ASPRV1 TMED3 RPL26 MYBBP1A SEC23B PLD1 EIF3A KLHL12 SRSF5 ALDOA CRYBB1 PIGR SET FOCAD BAG1 AGK YY1 RHOG PFN1 RPS27 GPATCH4 PABPC1 CD44 DDX31 RPS6KA3 TRIM56 AP2B1 DHX15 SAMHD1 EFR3A LONP1 ACAA2 SRSF3 MRPL16 CP MYL12A MYO1E PLA2G2A GSTM3 TUBB4B H1-5 EMD SART1 G3BP2 COPA ARPC4-TTLL3 RBBP7 MPO VAT1 RALA HSPA1B RPL8 EEF1D SYNJ1 DPH1 EDIL3 EIF3J ARHGEF7 FIP1L1 HLA-C NDUFB4 EBNA1BP2 KLK10 PRH1 CRYAA RPS3A UNC45A KRT82 PRCP PNP PDCD2L UPF2 MISP FHL2 FKBP10 VIM TPM1 PGM1 PSMD8 MYDGF S100A7A TLN1 RXRB DDX60L CHI3L2 DDX23 POF1B IARS1 TES RBM27 ZC3H7B SRP72 PPAT DRG1 PDAP1 ZBED8L GPRC5A SVIL IMPDH2 TNFAIP3 YTHDF2 LARP4 DNAJA2 CSDE1 SMC1A GLRX ARL6IP4 FUBP3 CPEB4 TARBP2 SBDS CHCHD3 CYSRT1 RICTOR GNL3L DPM1 KLF5 SRM ITPR1 KRT75 MSH2 ZC3H7A CRIP2 PURA TDRD3 KRT5 FAR2 PSME1 PDLIM1 EPB41L1 DHCR24 PRPF8 KIF1B LAMP2 SECISBP2 CLPTM1L LAMTOR4 RPL14 LGALS7 H1-10 ETFB ATP6V0A2 LARP1B GGCT YTHDC1 EIF2S1 CBX4 VPS4A COL5A1 MRPL21 HSP90AA1 DSC1 IGFBP4 RPL32 MRTO4 PLEKHA6 EIF2A PALM2AKAP2 DNAJB6 SLC25A11 DGCR8 ADRM1 KRT79 PTPA PPL LUC7L BAX MPDZ ABCD1 RPA1 ASAH1 AIMP2 SAV1 HNRNPL PHB1 HYOU1 AGO1 CNTRL MAZ SRRM1 RAE1 FLOT1 SCAF8 TIMM21 PTBP3 MRPS15 DMD ERP29 ADD1 CD59 TPI1 CD58 DUSP23 STON2 GAR1 GNAS TRIM29 RSL1D1 IQGAP1 IRS1 KLK14 RSL24D1 PAICS ANXA2 ZNF143 RPS19BP1 HNRNPK GLIPR2 ARF1 RPS29 RPS9 RO60 EPS15 VCP TRIP6 ETF1 CD55 CPSF3 ELP1 RPS6 TXN RNASE3 ACTN4 CDK1 HIP1R HSPA5 SYDE1 ITCH PRPF40A SNRNP40 SON SLC25A5 HSPH1 UFM1 RAP2A SMNDC1 WDR82 SSR4 EGLN1 DAZAP1 SHB MAP7D3 HELZ2 OPRPN S100P TUBA1A DCD NFX1 SUPT16H SDCBP SORD PHAX LYPLAL1 PCBP1 GTF2I MYH10 MPRIP DTNA CCDC9 NPEPPS WDR5 XRCC6 XPR1 JCHAIN HNRNPD PPP3CA CYCS CLTCL1 DYNLL1 SPIN1 RPL5 ZBTB43 MKI67 RECQL C8orf33 DMBT1 PIBF1 RBMS1 MACIR FLNC PPP1R10 MYH14 TNKS2 NKRF TNS2 GSN AP2A1 DHX29 SF3B6 KRT33B KRT35 ALDH3A2 PRDX1 KRR1 WDR1 ZNF346 PGRMC2 DERL1 SEC22B CDK11B GLYR1 LRRC47 H4C6 KIDINS220 CCDC47 RPS26 SRI EWSR1 RPS17 CRISP3 SAMM50 WTAP SORBS2 ABCD3 SPATS2 COX4I1 ASCC2 NCBP1 EIF2B4 EIF6 RAC1 CMSS1 UNK CYB5B HELLS PSMB6 EIF4ENIF1 KRT13 EIF4G3 EXD2 DUSP11 KRT8 DCAF12 LCN2 ATP5F1A PCM1 GBA1 BAG3 MRPL14 CMC1 KRTAP2-1 PLCD3 PYM1 CACNA2D1 PAIP1 GCN1 TNPO1 SMAP1 CD2BP2 CAPRIN1 LSM14A IGF2BP3 RPA3 DNAJA1 MSH6 PSMA7 NDUFA6 YTHDF3 P4HA2 RPL23A ATXN2 MATR3 RPL10 HNRNPA2B1 SMAD2 CSNK1A1 DDX54 PKP3 POLR2E HLTF COXFA4 GNAI2 HDLBP KRT6B RBM14 TRIM14 ATXN2L MRPL1 GSDMA UBTF MYO1G RAB7A MRPS26 UMPS TCOF1 F5 MAP7D1 DPYSL2 FAU UBAP2L IDH1 TRA2A DLST MRPL22 DDX21 MAP1B DSG2 PDE4D GATA2 ARPC5L SART3 KRT34 KRT31 CCDC86 KRT77 TPM3 RNF169 GAK KIF1C TNK2 RANBP1 RAB6A RTRAF RPLP1 HLA-A ATP5PD DYRK1A TRMT10C RPS19 LACTB CDK2 PKP1 RPL36AL NIBAN2 IDH3B CLTB RNPS1 SSRP1 POLR2H FKBP11 PSMC6 HP1BP3 MAGOHB AGO2 KSR1 YWHAH YWHAB PIP YBX1 SCAF1 ALDH18A1 MRPL30 S100A14 SRP14 KRT32 PLP2 TBCA GART RPL13 ACTG1 GEMIN5 H2BC11 CPS1 CPSF1 APEX1 CCT6B PARK7 CTNND1 SFXN3 PUSL1 BCAP31 CLIC1 EIF2B3 MRE11 PNPLA6 RAI14 CAD CST2 HNRNPA0 MRPS9 MCM3 RPS23 CRYBB2 RC3H1 TAF15 RPS2 ALOX12B CST4 ISOC1 ELOA SPRR3 ACP1 ZC3H14 AK4 FUCA1 PPIG LY6D RBM25 PRDX4 TSN RPSA JUP FHL1 MRPS22 ARHGAP23 CYB5R3 BSG SNTB2 TNIP1 PDIA4 PAF1 SPTBN1 SSB EIF4E2 ZNF318 ZNF706 RPL17 PTBP1 LEMD2 SPINK7 LSM14B THOC5 MARF1 HMGB3 NACA KRT1 LOC102723407 TOMM20 MKRN1 C3 DHX9 ANXA3 GNAZ SRPK2 KPNA2 TMSB4X ANXA5 NTHL1 RPS4X SRSF6 PIP5K1A CNOT1 DDX28 GNB2 UQCRC2 AHNAK BASP1 FGF2 TFAM BLM PHRF1 ATAD3A WASHC4 PKP4 PPP1CC PTRH1 PFKP PDE3A MAL2 RAP1A H1-3 UHRF1 WFDC12 PDHA1 RPL15 FBXO11 CDKN2AIP PITHD1 SGPL1 LAMB3 SUN2 CLTC TOP1 DNAJC9 ACTR2 SERPINB5 SLC25A3 ZFR PC CLASP2 EIF2S2 KRTAP11-1 DSG1 HNRNPH3 MRPL54 BST2 ANXA6 SERPINB6 DCXR PRKAR2A TTR PPP1CA CPA4 EIF3G ATXN10 ZCCHC10 DDX56 SCRIB NME1-NME2 AZU1 PEBP1 NPC2 NCBP2 DDOST CSRP2 UQCRC1 EIF3I CDC37 CPSF4 TMOD1 ZNF326 ELANE NOP56 RCL1 SSR1 HSPB8 DIAPH3 NCBP3 FADS2 CLINT1 PSMC4 EIF1AY RRBP1 CTSZ FASN LPL ZDBF2 TERF2 PIK3C2A TSR1 U2AF1 PACSIN3 SRSF8 TOP2B RAVER1 KLF4 CALR TIMM13 RBM5 PRPF19 TBL3 KRT7 KIF2A ARPC5 TRANK1 SCNM1 NONO RPS16 MRPS11 EP300 MYL6 RHEB DDB1 TBCD ZNF207 P4HA1 ALDH7A1 PSAPL1 HP UBAP2 KANK2 A2ML1 NFXL1 CCDC9B PRC1 PGK1 CST3 AIP SACK1B LAMTOR1 AP2S1 PRKDC THY1 PABPC4L EIF2AK2 SOD1 DIDO1 PPP1R3D SERPINB3 AARS1 NNT RPS18 DPP7 DEFA1 IRF4 SH3BGRL3 RNPEP LAMB1 ZNF618 GAPDHS GTF2B RPS7 CCT2 DYNC1H1 GALNT2 ILK H1-2 APOD YLPM1 RPL11 IPO7 OTOF SLTM TFF1 NUFIP2 MRPS7 HSPA8 GM2A DR1 IGFBP7 ACSL3 PARP12 PFKL KRTAP13-2 RPL38 HAX1 THOC7 RPL27A KRT2 GNA11 RECQL4 MBNL1 ILF2 RPL19 SHFL RPN1 RPL29 ZNF688 CAPN15 XRCC5 NPM1 RPS15 CISD3 PGAM1 CXCR4 TGFBI DNAJC8 ESYT2 ARHGAP21 RAB14 P3H1 HADHB ASAP1 NCKAP1 NOLC1 PWP1 PDLIM7 SNAP23 RBFOX1 HDAC1 ERH CHTOP HNRNPLL CST6 SYPL1 FAM76B CYP4F2 PHKB NOTCH3 CDC42 AKR1C3 CSTB S100A11 SACK1A SERPINA12 ALDH3A1 RBMX COP1 PLEKHA5 SNX12 SDHB SRSF4 PNPT1 MREG GNG10 RPL12 NCAM2 TARDBP SRSF9 PLAUR LMNB1 PUM1 TUT4 TARS2 MRPL37 TGFB1I1 KRT36 CYFIP1 NFIA HIPK4 HBB EEF2 CASP14 RPL7A RPL21 HJURP PTBP2 XPO1 GNAI3 FAM120C STXBP4 DTYMK PHB2 MRM1 NAT10 OXSR1 RBM26 IMPA2 BCL2L2-PABPN1 RPTN CYTH2 SCAMP3 TMEM33 TPM4 KRTAP13-4 POR IL18 SNRPC MRPS21 NAP1L4 TBL2 RPL22 PRDX5 MRPS12 MTA2 BCLAF1 TNFAIP1 ORM1 CTNNA1 SMOC1 SPINK9 CHI3L1 U2AF2 AK2 KRTAP13-1 ARHGEF2 RBM15B CDKN2A PURB NEXN H2AZ2 EIF3K MARK2 PEG10 PSMA1 CENATAC NEGR1 RAB18 SMAP2 ZNF24 IL36G TENT4A AKR1A1 CHERP TMPO PLEC PCF11 MAP3K20 RTCB SELENBP1 RAB3GAP1 SRSF7 WDR76 ATP2A2 SLC3A2 RPS21 STK25 RPL9 PDCD6 PSMD10 SUB1 NELFB RPLP2 TPD52L2 DIMT1 AKAP8 CEP72 CTSC HSPD1 S100A4 ITGB4 KRT24 ARCN1 CIRBP DAP3 IQSEC1 GATD1 ANKZF1 MSN EIF5A2 CUTA FLNB SYNCRIP API5 UBTD2 YTHDF1 MIF PSMA2 NR1H2 CRIP1
